Gene lists read by software from the paper's tables and supplementary files (Rummagene). Names were converted to human gene symbols, whatever the organism studied; row order is not kept.

Genes (5): PTGS2, CCL2, CXCL2, CCL5, IDO1
Column: ijmsv21p1649.nxml-Table_1-Gene_Symbol

Paper: PMC11241100
